Source: Rummagene, which extracts columns of genes from supplementary tables. Genes are given as human symbols even where the study used another organism, and not in the table's order.

Genes (20): ACTA1 DES MYBPC1 MYBPC2 MYH1 MYH2 MYH7 MYL2 MYL3 NEB TCAP TMOD1 TNNC1 TNNC2 TNNI1 TNNI2 TNNT1 TNNT3 TPM3 TTN
Column: ol-18-06-6431.nxml--Gene_symbol
Caption: skeletal muscle α-actin (Fig. 4C). The functions of these hub genes are presented in **Table I**  Functional roles of top 20 hub genesTTNMYL3TNNT3TNNC2TPM3MYL2TNNC1TNNI2TNNI1MYBPC2MYBPC1TNNT1TCAPNEBDESTMOD1MYH7MYH1MYH2ACTA1

Paper: PMC6876326
